Paper: PMC11421017
Source: Rummagene, which extracts columns of genes from supplementary tables. Genes are given as human symbols even where the study used another organism, and not in the table's order.

Column: jf4c03879_si_001.pdf-0-Gene
Genes (5): AQP10 AQP3 EIF3K PPIA SLC5A1
